Paper: PMC6976522
Gene lists read by software from the paper's tables and supplementary files (Rummagene). Names were converted to human gene symbols, whatever the organism studied; row order is not kept.

Column: 41388_2019_1027_MOESM7_ESM.xlsx-genes-Differentially_expressed_genes_in_spheroids_vs_adherent_cultures
Caption: genes to be differentially expressed (q-value < 0.05 and FC > 2; Supplementary Table **S3**)  Supplementary table S3
Genes (811): FGF2, VIM, HHIP, PCDH18, CREB5, RPL31, SBK1, EMP1, PABPN1, MSRB3, MTUS1, S100A16, EVA1C, SPSB4, SYT7, LY6E, MYH11, ADCY2, MDK, CPED1, GATD1, CREB3L4, PALM2AKAP2, TRIM71, ZNF703, SGCB, OSTF1, PAPPA, MYCN, HSPH1, PDCD1LG2, PRPS1, MFAP5, PCDH15, H1-10, CDH13, PDLIM5, PARVA, NT5C2, PRNP, RRAS2, PKDCC, SLC38A3, PDE4DIP, ARHGAP22, KCNC1, TNC, MYO1C, CD55, BMP2, SPIRE2, CAPN2, ARPC5, SLMAP, EYA1, PRSS23, GINS1, ST6GAL1, ADAMTS6, ATP10D, LPAR2, TMEM106A, NPR3, SCUBE2, ABCC8, DLL1, HACD4, GPX3, EIF2AK4, PEA15, ATP5MJ, PDE1C, PPARGC1A, SCRIB, OSR1, BRINP1, MAP3K20, DGKA, CDC50A, P4HA1, CEMIP2, ANXA1, MYO15A, ARHGAP29, MYL7, AXL, CYBRD1, TMEM221, RBFOX1, HIC2, LAMB1, EXOC3L1, DACH1, NALF2, GADD45A, DIAPH3, KIF5B, COL6A3, NPTN, ADGRL1, PDE7B, KIFC3, RPS20, NKAIN1, FOXP4, DAPP1, FNDC3B, EFNB3, SGK1, SOBP, ADAM12, WDR41, FAM107A, LASP1, SEL1L, KCNN1, DDIT4, PICALM, COTL1, KRT18, OXTR, ACVR2B, CTSS, FBRSL1, EPAS1, PROM1, TGFB1I1, KTN1, S100A11, SIX2, H2BC9, MIB2, NPC1, IGFBP3, RASGRP2, PRICKLE2, DPYSL3, DYSF, ADAMTS1, BEND3, PKD2, GPRC5A, FAM114A1, C5AR1, GJA1, XYLT1, RPS25, ZC3HAV1, POGLUT3, NRXN1, ITGA11, DNAJC3, HSD11B2, PLEKHA4, CHRNB4, BEND6, SEMA5A, SBK2, ENDOV, CHD2, LMNA, ZNF423, ITGB1, ENPP1, CSRP1, DUSP1, POSTN, ISYNA1, FBN1, DDX21, ITGB3, RPL37A, SPON2, TNFRSF10D, PDE4C, PALM, NNMT, FERMT2, SORBS2, WBP1, COL5A2, TPD52L1, SH3TC2, CREB3L2, RPS11, PHLDB2, SYNJ2, RPS5, SLC38A5, SPOCK1, NLRC5, CCDC80, KCNK5, HIP1R, SEC23A, SBDS, SLCO3A1, TGM2, PDGFB, PHEX, IGDCC3, PTPRS, CCDC74B, MGAT3, LYPD1, PFKP, CNGA1, EPHA2, FBN2, PENK, TAGLN2, CCKAR, RPL34, MVB12A, PIEZO1, COL1A2, FHL1, B3GNT2, LAMC1, TUFT1, SAMD4A, MSI1, PLAU, ITGAV, PMP22, DGKI, TENM2, DIPK1B, ALS2CL, GLS, TWF1, ARMH1, HPN, AUTS2, MFGE8, TIMP2, GAA, DST, LAMP2, NPTX2, SERINC3, EPB41L2, PRKCG, PHF11, MALT1, SLC41A2, MDFI, PDZK1IP1, ZEB2, CLIC4, SNRPC, PVR, MLXIPL, FHL2, IGSF9, GREB1, SLC2A4, C1QL4, EFNA4, ECEL1, IGFBP5, LIMS2, MAPK8IP2, SDC2, PMEPA1, MSN, GATA5, ASCC3, NFKBIZ, SLC39A8, TRIM22, MLPH, FAM3C, DKKL1, HBEGF, S100A10, SHCBP1, TM4SF18, FAM78B, GPR155, BDNF, SP100, PLOD2, ESPN, UBC, MYB, HIF1A, H2AX, KDM2B, COPB2, PLXDC1, ALDH1L2, RGL3, TNFRSF11B, P2RX2, FN1, SP140L, ABCA2, H2AC25, ACTG2, SLC30A3, ACTN1, VCL, RNF44, ITGA4, ETS1, CORO1C, SEMA5B, PBX2, VMP1, DLC1, PPP1R16A, CD22, LIMS1, SORT1, FGD3, TMTC1, CAST, EBF4, TMEM38A, P4HA2, CACFD1, CLIP1, IKZF4, PLA2G6, PLPPR3, CACNA2D3, RPS14, COPZ2, CAMKV, MOB3B, MCF2L, PPIL6, COL5A1, FSTL3, OSBPL10, PYGM, TNNI3, C12orf57, RABGAP1L, PAM, UQCRB, ZBTB7C, RPS9, SHC2, SCEL, APOL1, NUAK1, SLC8A2, FGD4, MX1, SLC46A3, GCLM, GPC6, DCBLD2, CCN1, HTATIP2, OPTN, LPP, ING4, UGP2, MPZL2, IL1RAP, SAMD11, STMN3, ACTA2, SGCD, COL12A1, CCNYL1, ROCK1, CRABP2, SOX13, VCAN, AHNAK, RPS18, TLCD3B, RAB31, METRN, INHBA, S100A6, ICAM2, NR2F6, ADGRB1, PLA2G4C, SSTR1, DPYD, CNTNAP3, RPL35A, RUNX1, HEG1, CD44, ALDH1A2, SLC8A1, FUT8, PHLDA2, APC2, CPXM1, PCSK1N, PDZD4, AQP1, NAT14, RHOC, NRP2, KRTAP2-3, SYNE1, RASGRP3, ANTXR1, GGA1, SETD7, P4HB, MED30, CRYAB, FLNB, IQGAP1, SULF1, GRM4, ALCAM, RPL32, WDR90, SLC16A4, DUSP9, DBP, SIVA1, ARHGAP18, ITIH3, MT2A, PEG10, TACC1, SORBS1, KL, RHOB, GSDME, HFE, HSP90B1, MEX3D, YBX2, PDIA6, MAPK8IP1, APOL3, RPL35, FOXD2, RAP1B, PPME1, OLFML3, THBS2, RPS23, COL4A1, LRATD2, TPM1, C1QL1, LRRC10B, WWC2, ABCC9, SPACA6, CEP55, EVL, LMO7, MAFB, SEC24D, HMCN2, F2R, LOXL4, TWSG1, ITM2C, GBP1, ANO6, CLIP4, SPTBN4, PHF5A, MAMLD1, NAA38, RPS16, DYNLRB2, LRRC14, MYOF, OGFRL1, CTNNA1, KLF6, CA11, ARID3B, IER3, PRKAG2, JAG1, ODAD2, FRY, NUCB2, BCAM, BOC, SALL1, RNF157, FOS, NCKAP1, CFLAR, ACSL4, HNRNPA0, B4GALNT4, HSPA5, MAP4K1, FUZ, MYH10, CCN2, CCDC81, COLGALT2, YIPF5, SWAP70, CLXN, RAB11FIP4, SERPINB8, NRG1, LAMC2, ARHGAP33, ARID5B, RPL27, APCDD1, ITGA3, DSTN, RND3, DACT2, FSTL1, ME3, C1orf198, SPTLC3, FOSL1, ACTN4, ADAM9, ADSS1, TEKT2, ATOH7, FOXC2, RAB3B, RPL37, MMP23B, GTPBP3, PADI2, EZR, THY1, PDLIM1, GADD45B, CLSTN3, COL6A2, RAI14, UBXN11, MICAL2, CCDC9B, PLS3, NDRG2, MYH9, POLD1, LAMA3, MACF1, TTC39A, RPL10, ZNF395, CKB, VGF, PAX2, COX6C, COX5B, THRB, NCEH1, FLT4, CANX, RTN4, ANXA5, ERP44, CYP3A5, CDH24, TEAD1, CDC42EP3, GDPD5, CAP1, MUTYH, MYLK, ABI3BP, TTLL7, APLP2, CASK, LEPROT, FLNA, LRTM2, TGFB2, FZD1, NEXN, RADIL, CSAD, SALL2, ARPC2, CALD1, AKAP6, TIMP3, CNTFR, CALCOCO2, SNX18, TGFBI, COL7A1, NEU4, NDUFB9, WASF3, DPYSL4, USP9X, TPM4, TRPV2, DMD, ARID3A, RPL13A, BOD1, ST8SIA5, FRMD6, ARL4C, TMEM100, SLC1A4, PSMD1, CLSTN2, TMEM94, MXRA5, SHISA3, COX7C, SLC2A9, TIGD3, ANOS1, KLHL14, WNT2B, ZBTB46, BSN, DKK1, TLN1, CPSF1, FASN, CKS2, CTSZ, PTPN5, NR2F1, CAVIN1, LOXL2, DOC2B, TINAGL1, RPL39, NMI, HSF1, PTOV1, THBS1, KRT7, LCP1, WDR1, ACTR2, AMOTL2, FMOD, MYL12A, WNK2, DOC2A, RAB40C, ATP10A, PTPRR, RNF144B, RCC2, TRIM6, PDGFC, ACTR3, RABL2A, BIRC3, TRAF5, CCAR2, BCL7A, GABARAPL1, RPL30, SGIP1, PLK2, PLCXD1, MPP4, DRAM1, PLVAP, BHLHE40, TRIM17, TAGLN, CLTC, CPAMD8, LMCD1, FILIP1L, RPS15A, TRAPPC6A, CNN1, MAP1B, CACNG6, MCAM, EFNB1, NDRG1, TNNT2, NRXN2, IL6ST, LIMA1, GFRA1, NDUFA13, TTC24, C1QTNF4, REXO2, FGF8, SPARC, CDH7, CLEC18B, MLLT6, MLKL, CLDN3, CXCL12, TUBB6, MFNG, TLE2, CCDC50, GLIPR1, MYL12B, TSLIG3A, TBC1D10C, PLD1, TPM2, ARK2C, GRIK3, COL6A1, ANXA3, MGAT5B, UEVLD, GYG1, AMHR2, CXXC4, CALU, ZNF444, MAP3K7CL, CHRM2, TFAP4, CASP4, SYTL2, CLDN5, ING5, NIBAN1, RCAN1, BDKRB2, TLE6, GLIS3, UACA, CSGALNACT2, FOSL2, VPS37D, CBX2, GALNT9, SCUBE1, MORN1, USP53, CPA4, PLCB4, STK38L, NECAB2, KCNMA1, MYO1B, DKK3, RPS7, SEC31A, ATF3, VPS51, EPDR1, RPL29, BST2, MBNL1, TNFRSF19, RBM38, IRAG1, SLC35F5, RPS21, TMCC3, DISP3, GLI4, LMOD1, CORIN, APOE, PPFIBP1, ADAM22, STC2, GLIPR2, ZNF516, MBNL2, TMEM145, P3H2, PLP2, EXT2, GALNT14, RPS12, ENHO, RPS29, HEXD, EMID1, LTBP2, DNER, CERKL, IFNAR1, CFAP58, RECK, USO1, HPS1, MGLL, ANXA2, LAMC3, AK5, FAM110D, MPLKIP, UGCG, ADAM10, RGS4, MYO1E, DIO2, CDH2, TMSB15A, PLEKHH2, TRABD2B, PRDM1

Column: 41388_2019_1027_MOESM7_ESM.xlsx-GO_terms-Unnamed_3
Caption: genes to be differentially expressed (q-value < 0.05 and FC > 2; Supplementary Table **S3**)  Supplementary table S3
Genes (16): APC2, LIMA1, ADAM9, ARID3A, AHNAK, FOS, ACTR2, BOC, RPL10, CTSS, ABI3BP, ACVR2B, DMD, BMP2, CDH24, BSN

Column: 41388_2019_1027_MOESM7_ESM.xlsx-GO_terms-Unnamed_4
Caption: genes to be differentially expressed (q-value < 0.05 and FC > 2; Supplementary Table **S3**)  Supplementary table S3
Genes (15): NRG1, CDH7, ARID3B, COL1A2, CXCL12, ACTR3, CD44, EPHA2, CXXC4, RPL13A, TPM1, BMP2, CLSTN3, ALDH1A2, ACTN1

Column: 41388_2019_1027_MOESM7_ESM.xlsx-GO_terms-Unnamed_5
Caption: genes to be differentially expressed (q-value < 0.05 and FC > 2; Supplementary Table **S3**)  Supplementary table S3
Genes (16): ARPC2, DNER, HOXC10, COL4A1, NDRG2, RPL27, ACTN4, PDGFC, TNFRSF11B, INHBA, GPRC5A, CLSTN3, TPM2, CCN2, BEND3, EVL

Column: 41388_2019_1027_MOESM7_ESM.xlsx-GO_terms-Unnamed_6
Caption: genes to be differentially expressed (q-value < 0.05 and FC > 2; Supplementary Table **S3**)  Supplementary table S3
Genes (16): DBP, RPL29, EFNA3, EPDR1, FERMT2, NRXN1, NCEH1, ARPC5, TPM4, HOXC4, TRABD2B, CCDC80, SCEL, COL5A1, IQGAP1, IGSF9

Column: 41388_2019_1027_MOESM7_ESM.xlsx-GO_terms-Unnamed_7
Caption: genes to be differentially expressed (q-value < 0.05 and FC > 2; Supplementary Table **S3**)  Supplementary table S3
Genes (15): CCAR2, CALD1, TNNT2, TGFB2, COL5A2, NRXN2, LASP1, EFNA4, FLNB, FERMT2, RPL30, COL1A2, HOXC5, EYA1, MPZL2

Column: 41388_2019_1027_MOESM7_ESM.xlsx-GO_terms-Unnamed_8
Caption: genes to be differentially expressed (q-value < 0.05 and FC > 2; Supplementary Table **S3**)  Supplementary table S3
Genes (13): EFNB1, GATA5, LIMA1, MSN, COL4A1, HOXC6, LCP1, ITGA1, TLE2, PCDH15, VIM, COL6A1, RPL31

Column: 41388_2019_1027_MOESM7_ESM.xlsx-GO_terms-Unnamed_9
Caption: genes to be differentially expressed (q-value < 0.05 and FC > 2; Supplementary Table **S3**)  Supplementary table S3
Genes (10): MYO1C, HIC2, COL5A1, TLN1, RPL32, NDRG1, ITGA11, EFNB3, COL6A2, HOXC9

Column: 41388_2019_1027_MOESM7_ESM.xlsx-GO_terms-Unnamed_10
Caption: genes to be differentially expressed (q-value < 0.05 and FC > 2; Supplementary Table **S3**)  Supplementary table S3
Genes (9): RPL34, MYH10, PDLIM1, TPM1, ITGA3, COL5A2, COL6A3, IKZF4, NRXN1

Column: 41388_2019_1027_MOESM7_ESM.xlsx-GO_terms-Unnamed_11
Caption: genes to be differentially expressed (q-value < 0.05 and FC > 2; Supplementary Table **S3**)  Supplementary table S3
Genes (9): RPL35, COL6A1, PDLIM5, TPM4, COL7A1, SPTBN4, ITGA4, MYH9, INO80B

Column: 41388_2019_1027_MOESM7_ESM.xlsx-GO_terms-Unnamed_12
Caption: genes to be differentially expressed (q-value < 0.05 and FC > 2; Supplementary Table **S3**)  Supplementary table S3
Genes (8): PPFIBP1, VIM, MYL12A, ITGAV, RPL35A, COL12A1, COL6A2, MAFB

Column: 41388_2019_1027_MOESM7_ESM.xlsx-GO_terms-Unnamed_13
Caption: genes to be differentially expressed (q-value < 0.05 and FC > 2; Supplementary Table **S3**)  Supplementary table S3
Genes (7): VCL, ARHGAP18, MLXIPL, RPL37, COL6A3, ITGB1, MYL12B

Column: 41388_2019_1027_MOESM7_ESM.xlsx-GO_terms-Unnamed_14
Caption: genes to be differentially expressed (q-value < 0.05 and FC > 2; Supplementary Table **S3**)  Supplementary table S3
Genes (6): COL7A1, MYB, MYLK, RPL37A, S100A11, ITGB3

Column: 41388_2019_1027_MOESM7_ESM.xlsx-GO_terms-Unnamed_15
Caption: genes to be differentially expressed (q-value < 0.05 and FC > 2; Supplementary Table **S3**)  Supplementary table S3
Genes (5): CCN1, SORBS1, NAT14, RPL39, SWAP70

Column: 41388_2019_1027_MOESM7_ESM.xlsx-GO_terms-Unnamed_16
Caption: genes to be differentially expressed (q-value < 0.05 and FC > 2; Supplementary Table **S3**)  Supplementary table S3
Genes (6): PBX2, USO1, TPM1, VCL, RPS11, FBN1

Column: 41388_2019_1027_MOESM7_ESM.xlsx-GO_terms-Unnamed_17
Caption: genes to be differentially expressed (q-value < 0.05 and FC > 2; Supplementary Table **S3**)  Supplementary table S3
Genes (5): PHF5A, FBN2, ANXA2, RPS12, TPM4

Column: 41388_2019_1027_MOESM5_ESM.xlsx-Tabelle1-Unnamed_7
Caption: Supplementary table S1
Genes (19): CRYAB, NFASC, OLA1, SLC38A10, INTS6L, TACC3, GLI3, MYCN, STK32C, CREBBP, TP53, SULT1B1, CTNNB1, SSH2, MAX, PAX2, SON, SCNN1D, CPZ

Column: 41388_2019_1027_MOESM6_ESM.xlsx-Tabelle1-Unnamed_1
Caption: Supplementary table S2
Genes (899): SPNS2, RIMS4, RRAGD, PRRX1, ALPK2, CPZ, GREM2, ITGA3, KCNMA1, NEB, MPPED2, RPRM, ADGRG2, TGFB2, GPRC5A, SLC15A3, SHD, IGDCC3, MYOM1, TCEAL5, OLFM1, NRXN2, PKIA, NFIB, ADGRG6, AXL, TAFA5, HOXD13, TNFRSF11B, PRNP, ZNF385C, DAPL1, TENT5A, FCMR, TINAGL1, CGN, ADAM22, MAL2, EDN1, LAMC2, EMID1, FGF8, BEX5, GRIA3, ELOVL7, ELAPOR2, LY6H, CRB2, LRRN1, GPR143, LMX1B, VMO1, MGP, ANXA3, ERICH5, MYL11, TRIM55, KRTAP3-1, CD44, KCNJ16, FXYD2, B4GALNT4, MICA, TCEAL2, SPINT2, DPYSL5, NUDT10, SLC44A5, ZBED2, TGFBI, HSPB8, DLK1, ABCA3, KCNH2, MAB21L1, VAT1L, PODN, CD22, PARM1, ADCY2, DBF4, CITED1, MYL4, SOX2, ATP10A, SLC15A1, SULT1C4, MT1E, ELN, TVP23A, LINGO1, XKR7, DLX2, CST6, ADGRG1, PLS1, SIX2, SLC38A5, DDX3Y, NNMT, TPM2, CLDN3, ODAPH, DCN, FBXL16, TSPAN12, INSYN1, ANKRD1, NEXN, COXFA4L3, SDR42E1, RGS16, WNK2, TMEM119, IGLON5, TLCD3B, WT1, CENPF, MYOCD, HJV, ARPP21, PINLYP, RAB3IL1, NKD2, PDLIM3, PLVAP, MASP1, DAPP1, RXRG, DHX58, CARD16, ITGA1, SRL, BCHE, DIPK1B, MYH11, MAP6, PCOLCE2, DMKN, TSPAN33, SMYD1, BMP7, NEGR1, ZNF785, SAA2, MYH14, DSP, FIGN, KRT80, CPVL, NGFR, GLB1L2, ITIH3, TMEM190, CDA, ANPEP, COL25A1, FBN3, KDM5D, FILIP1L, ARSJ, CFI, MYCN, MAG, CRYAB, ACTN2, VGF, MFAP4, CALCB, EGF, TMEM132C, IGFBP3, ME1, WNK4, RNF212, SPOCD1, CLSTN2, C1QTNF4, S100A1, FRMPD1, ADAM23, SPON2, GRB14, CCDC81, FLNC, QPCT, BMPER, MKX, GHRL, PCOLCE, FGF14, EPHA3, TNFSF4, FAM107A, CREB5, SAA1, TRPM5, SH2D3C, MAP2, TM4SF1, KRTAP2-3, CYB5R2, DES, NRARP, ITGBL1, AP3B2, LGALS1, ACP5, PKP2, ASPN, ITGA8, S100A6, EIF1AY, MYCL, TACSTD2, GPM6A, REEP1, SYNC, MYOZ2, THBD, OLFML3, SYNPO2, LUM, COL9A3, SMPX, DLL1, ANXA2, FOXA1, SHISA3, GATA5, CTSZ, MLLT3, TMEM178B, MLXIPL, FRZB, EDIL3, FZD5, ECEL1, ITGB6, COL26A1, MME, HOGA1, CDH13, PKIB, GATA4, EHD2, KCNK2, CNTN1, POU3F3, WWC1, FAM111A, TNFSF10, ALCAM, DCBLD1, GPC4, EYA4, LLGL2, DPT, ST6GAL1, SEMA3C, HACD4, TRIM71, MEOX1, SEL1L3, ADRA2A, AFAP1L2, SCG5, STAC3, ASPNAT, PCDHGB7, FOXF2, STC1, AKR1C3, BHLHE41, TWIST1, RYR1, CCDC198, S1PR5, CCND2, TENT5C, MYMK, CTSK, CLEC3A, NRTN, CREB3L1, CDCP1, RUNX1T1, VAMP8, FRMD4B, XG, HOXC13, F10, MYO5B, SPINT1, LMO7, CPEB2, ALDH1L2, CASP4, SYNE4, RGS5, CXCL5, CXCL1, MYH7B, STAC2, KITLG, EDN2, CACNG7, MCF2L, NRG3, SLC2A4, COL8A2, HEY1, CYTL1, LIPG, INAVA, CD248, SLAIN1, NNAT, SEMA3D, CARD11, RGS13, S100A16, SPSB4, MYBPH, CEMIP, GAS6, DNER, STXBP2, NFIX, SFT2D3, CD109, DENND1C, MATN2, OR12D2, HERC5, LYPD1, FAM241B, SFRP4, TCF7, LOX, MYL7, PCDHGA10, RASSF10, ACKR4, MRGPRF, LHX1, CCDC181, SBK2, ADRA2C, MYLK, FAM78B, PREX2, GLIS3, XRCC2, COCH, AHR, PITX2, GPX3, CA3, NPFFR2, MUC3A, NPPB, GADD45G, IGF2BP1, TNFRSF10A, LTBP2, PDCD1LG2, WNT4, UGT2B7, RASSF2, GAD1, TSPAN2, DHRS2, PALMD, PITX3, RGS2, CCN1, CAV3, DISP3, ESPN, PCDH20, MRLN, LRRC17, LDLRAD4, MYOG, SHROOM1, LRRN4CL, AKAP6, MET, AIF1L, SERPINF1, CHRDL1, TMEM139, ITGA11, DMRT3, EPCAM, SYTL5, MYL9, BST1, ABCB1, PCDHGB4, PAX3, HLX, PAX8, LDB2, ASRGL1, CALD1, MECOM, IFI35, FGF12, COL11A1, NABP1, CAV2, MFAP5, DUSP26, HOXB6, PSMB9, S100A4, HLA-DPA1, HSD11B2, RIPK4, BARX2, HBEGF, TAGLN, NPTX2, HOXB9, ESRP2, CRTAC1, LSR, DDN, PSG4, TNNC2, KLHL13, DPEP1, HLA-DQB2, UNC45B, GSTT2B, PLPPR3, ACHE, ANOS1, TSTD1, KRT19, ATP1A2, JAKMIP2, EXOC3L4, FOXD2, CCDC184, PGM5, SLITRK4, IRX1, TNNC1, PPP1R14C, ARHGDIB, CEP170B, MEGF10, NTRK1, RIC3, DIRAS1, OCLN, HLA-G, B3GAT1, VCAM1, CCN2, CYP26B1, SHISA9, COL8A1, RHPN1, VGLL3, KLK6, SLIT1, TMEM47, FAP, EPHB6, LRRN3, MYH3, CAV1, HOXC12, LBX1, CPA4, SLC32A1, MAL, HLA-DQB1, TSPAN7, SRPX2, SHISA8, FXYD7, CLDN5, LRRC4B, TRABD2B, AK5, GABRE, DPP6, GDF6, C19orf81, PDGFRA, EGFL6, ICA1, MYF5, HOXB8, GREB1, OXTR, MCAM, C1orf54, HSPB3, BRINP1, RAI2, SST, HSPA12B, CCN4, KCP, ACTG2, SEZ6L2, CXCL8, FOSL1, KIF5C, GPR183, GBP3, NUPR1, NPM2, PLEK2, GATM, WNT2, CHD7, SP6, STK32B, SPOCK2, PRRT4, ITGB8, BCL11A, DMRT2, SPX, RAPSN, GLDC, LRTM2, SNX10, LRATD2, LIN28B, APOBEC2, ANXA1, EPN3, F3, NELL2, CTTNBP2, NTRK2, COL2A1, PRRX2, TNNT3, ARHGAP29, NT5E, HIF3A, WNT5B, SLC7A3, APLP1, TAP1, WIF1, CBX2, CAMSAP3, WFDC2, PAPPA, KRTAP1-5, SUSD4, EBF3, HLA-C, PRR16, ITGB3, TMEM108, DST, IQGAP2, TNNI2, CDKN2B, CLEC3B, CLDN6, PHF21B, PTX3, CLEC4E, MEOX2, MXRA8, CLDN4, TMEM171, B4GALNT3, TAC1, ATCAY, NEFM, JPH4, ULBP1, FOXC2, FBXO27, SLC7A2, TUFT1, EEF1A2, PRKCZ, HEY2, MT1F, EDN3, F2RL1, AMIGO2, F2RL2, SBK1, TUBB4A, DGKK, HLA-DMB, EMILIN1, FGFR4, TMEM221, MDFIC, H2BC9, TMCC3, ADM, HNF1B, ULBP2, KIF21A, ISLR, RPS4Y1, SPOCK3, LCP1, EFNA1, S100A10, LARGE2, ITGA4, RETREG1, PTN, SPP1, SLCO2A1, KANK4, IRAG1, PCDHGB1, TPBG, MMP24, AMHR2, PPM1L, DSC3, DDR2, ST6GAL2, SOX8, RNF144B, MAGEL2, CALCA, GLIPR1, KRT18, IL19, DSG2, CXCR4, MPZL2, LAMA3, SLC37A1, GBX2, LMO2, CXCL6, BIRC3, CLEC18B, GNG4, GPNMB, KLHL14, CDK6, OMD, ASPHD1, NPNT, MYOF, HPN, GPHA2, DCDC2, JPH1, NKAIN4, HLA-B, SOSTDC1, HSPB6, PMP22, TGM2, PDE9A, COL1A1, MMP10, NMU, F11R, CCDC3, TBX1, PLEKHF1, IFI16, SEMA6B, DUSP9, WFIKKN1, MSI1, CRISPLD1, TNNI1, RERG, KLK8, PYGM, VRK2, BMP2, YBX2, ALDH1A1, TMEM217, NHERF1, CLDN7, ACTA1, TSPAN1, GREM1, FITM1, C1QL4, SRPK3, STK26, SGCA, WDR86, KIF14, ADGRB1, DACT2, ESAM, EFNA2, ADAMTS16, PDZK1IP1, SOHLH2, CCL2, NRK, GALNT5, CDH6, DTL, EYA1, PLAAT3, UNCX, DNAAF3, PLAU, CAMK2N1, ADAM33, BICC1, ITPR2, MAOA, HLA-DPB1, SP5, COL1A2, CLEC18C, JPH2, THBS2, SLCO5A1, FAM20A, CD200, LEMD1, LRRN4, TLE6, DTX1, IL32, GULP1, PKDCC, MYL1, MMP7, CHRNG, KRT17, PSG5, HEYL, PDGFB, GRB7, GAL3ST3, KLHL41, EFEMP1, LUZP2, KRT8, CNTFR, LRRC15, IGSF9, DAB2, TLR4, MYOT, FIBIN, KIAA0408, LGR5, COL12A1, TPD52, CLEC11A, DSC2, PITX1, C19orf33, KIF1A, LOXL1, ALPK3, PRSS8, IFI44, LRRN2, TNNT2, RGL3, EMCN, NTM, ACTA2, PAX6, PPP2R2B, SP100, FMO1, NCF2, PCSK1N, S100A3, TMEM255A, HKDC1, CASZ1, PLPP4, CAVIN1, CD74, PAX2, DKK2, UBD, PDE1C, CALB2, CHMP4C, LTC4S, TNMD, ILDR2, KIAA1671, PIK3CD, GSTT2, LASP1NB, CXADR, TMEM100, SERPINB7, SLN, IL17B, CHRNA1, ACTC1, NUP210, DACH1, PLBD1, SH3BGRL2, TFPI2, CLDN1, PODNL1, CD52, GASK1B, SELENOV, LHX6, ENHO, SLC30A3, SRSF12, PRSS23, XAF1, SEMA5B, DSEL, DOCK2, CAVIN3, SOD3, CHRND, ADAMTS14, ADRA1D, KREMEN2, CFD, TRIM22, ITM2A, NCEH1, CDH7, CRABP1, GNAI1, CRB3, ELF3, MICB, IL18, TUBA4A, CCKAR, LGALS3, THBS1, ST14, MYOD1, KIF5A, C1orf105, MEIS3, KCNN1, BEX2, SQOR, COL5A2, TOX, KRT7, GAS2, TNNT1, CPT1A, PSMB8, CLEC18A, SYT13, FOXD1, JAG1, GALNT9, SERPINI1, SULF1, TIPE3, HSPB2, CAMK2N2, CDH15, BEX1, SERPINE1, HAPLN3, HSPE1-MOB4, TCIM, HOXB13, IL6, SERTAD4, APOL1, RBP7, HEPH, GPC3, PODXL, SELENOM, BARX1, GPR27, CASQ2, ERBB3, PROM1, MSC
